Source: Rummagene, which extracts columns of genes from supplementary tables. Genes are given as human symbols even where the study used another organism, and not in the table's order.

Genes (74): HYAL2, ZC3H3, CSTF2T, EIF4EBP1, SLC6A15, PRPF19, MID1, ALDOC, OLR1, PARL, GYS1, FAM110A, EIF4H, ASH2L, MGME1, LSM1, POLR2H, ERAL1, IDH2, PAG1, CPSF3, BRF2, ZNF326, YWHAQ, BTD, ACO1, GSK3B, TRA2B, CBLL1, SLC7A1, SH3GL3, BAG4, TENT4A, RECQL4, GMEB2, MLF2, DNAJC14, HSPBP1, RRP9, STAR, EMD, CPSF6, FBL, HMGCS1, PAK2, ALDH3B1, GFM1, PLPP5, SHOX2, SPATA19, SH3KBP1, CDK16, ASCL2, ZWILCH, FARSB, EXOSC4, TPI1, STK35, DPCD, PIK3CB, E2F6, GTF2F2, EPOR, SNAPC5, TUBB, NUDT15, PTTG1, MRPS18A, DNPEP, UNG, PSMC2, EYA2, CCT5, SNRPA
Column: pmed.1000315.s011.doc-0-Gene_Symbol
Caption: cell lines with amplification (HCC95 and H520) displaying the highest transcript levels (Figure S2; **Table S5**)  Raw qRT-PCR data for NSCLC cell lines. (0.12 MB DOC)  Click here for additional data file

Genes (10): BRF2, AP3M2, SLC20A2, ASH2L, ZNF703, TM2D2, POLB, NSD3, LSM1, GOLGA7
Column: pmed.1000315.s009.doc-0-Gene_Symbol
Caption: a clear distinction in expression levels between the AC and SqCC tumors (Figure 1c; **Table S3**)  Genes differentially expressed between AC and SqCC with regions of copy number difference. (0.04 MB DOC)  Click here for additional data file

Paper: PMC2910599
